Paper: PMC7138528
Source: Rummagene, which extracts columns of genes from supplementary tables. Genes are given as human symbols even where the study used another organism, and not in the table's order.

Column: ehz669_supplementary_file.docx-1-Gene
Caption: structural and functional RV abnormalities, improvement of electrocardiographic criteria, and adding molecular genetic criteria (**Supplementary material online**)  Click here for additional data file
Genes (15): CDH2, DSP, TMEM43, CTNNA3, FLNC, DSG2, JUP, DSC2, PKP2, SCN5A, TGFB3, LMNA, PLN, DES, TTN
